Paper: PMC3101176
Source: Rummagene, which extracts columns of genes from supplementary tables. Genes are given as human symbols even where the study used another organism, and not in the table's order.

Column: 1471-2407-11-139.nxml--RTK_name
Caption: or with Cy5. The labeled cDNA was hybridized with a microarray cDNA chip containing **1**  The mRNA expression levels of eight RTK genes clustered together with c-Met in RTK c-DNA microarray analysisAxlERBB2ERBB3MetMST1RPDGFRαPDGFRβTIE1TIE2
Genes (5): ERBB2, ERBB3, MST1R, TEK, TIE1
